Paper: PMC6585717
Source: Rummagene, which extracts columns of genes from supplementary tables. Genes are given as human symbols even where the study used another organism, and not in the table's order.

Column: BJHP-24-10-s004.docx-0-
Caption: chronic pain AND behaviour therapy AND exercise and their appropriate MeSH terms (see Appendix **S2**)  Appendix S2. Individualised search terms  Click here for additional data file
Genes (19): RPS27, RPS13, RPS21, HTR1E, RPS16, RPS5, RPS15, RPS23, RPS28, RPS29, RPS26, RPS17, RPS24, RPS19, RPS18, FAU, RPS25, PSMD1, RPS20
